Paper: PMC11328940
Source: Rummagene, which extracts columns of genes from supplementary tables. Genes are given as human symbols even where the study used another organism, and not in the table's order.

Column: szae042_suppl_supplementary_table_1.docx-0-Primers
Genes (5): AIM2, CASP1, GAPDH, GSDMD, NLRP3
